Paper: PMC11976568
Source: Rummagene, which extracts columns of genes from supplementary tables. Genes are given as human symbols even where the study used another organism, and not in the table's order.

Column: mmc1.docx-1-Symbol
Genes (19): ACE, CCN2, COL1A1, COL3A1, CYBB, EDN1, FN1, GAPDH, IL1B, MMP2, NLRP3, NOX4, NPPA, NPPB, PDGFD, TGFB1, TIMP1, TIMP2, TNF
